Paper: PMC7098624
Gene lists read by software from the paper's tables and supplementary files (Rummagene). Names were converted to human gene symbols, whatever the organism studied; row order is not kept.

Column: pone.0230771.s005.xls-S5_3rd_List-Supplementary_Table_5
Caption: by differential gene expression studies of the physiology of pregnancy, cervical ripening, and labor (**S5 Table**)  The third list of genes.Containing genes having a function within the cervix as identified from functional studies of physiological/compromised pregnancy/parturition.(XLS)  Click here for additional data file
Genes (806): GSTA1, CHI3L1, MT1M, CETN2, CALD1, LBP, HAVCR1, OPLAH, MUC5B, FN1, EDN2, ARID3A, EPS8, PHACTR2, GLS, PSMD10, SLC12A2, SLC25A1, ESR2, VCAN, IER2, PRKCE, SERPINB11, TRIM13, ARMCX6, PDZRN3, ANGPTL4, GPR135, COL1A1, FLNA, C5orf15, PECAM1, AGFG2, CELF1, IFIT1, TFDP1, NFATC3, MICU1, CIRBP, MUC6, THSD7A, CCR2, ADH5, MBNL1, GABARAPL2, TACC2, FBXO21, BST2, PFKFB3, DIO3, TANK, DUSP4, CBX7, HP, NAP1L1, PTPRO, OGG1, VTI1B, SYN1, NBEAL2, SLC11A1, MTHFD1L, COL3A1, SNX1, CDC42EP4, CTAG2, PTGER3, MUC1, FCN1, GNPAT, PXDN, GLB1, FADS2, NR3C1, SLC25A37, CASP4, CADM1, HAGH, CXADR, CYP4B1, FOSL1, TBCA, TFEC, THOC2, DAPL1, EIF5A, REEP1, ARHGEF9, WWC1, LBR, TFPI, PLXND1, NAMPT, CLDN1, C5AR1, ITGB1, STEAP1, RHOQ, PSMA4, CEL, NFATC4, ANGPTL2, LSM14A, OLFML1, CDC34, SLC26A4, TJP1, TGIF1, MUC5AC, AMFR, RBPMS, CXCL5, TMEM109, RHOBTB1, ADAM12, RRAGA, NFE2, TCF4, MFAP1, AKR7A2, PRORP, AGR3, CHD2, COL5A2, DLG3, TFPI2, CLEC5A, IL13RA2, CLC, HPS1, DNAJC18, PBRM1, MAPKAPK3, BAZ1B, DCN, PIGC, PCDHB11, METTL13, ZNF174, VGLL3, CYP17A1, NOS2, GAPDH, COL5A1, TIMP1, ATP2A1, HTR1E, CSF3, FCRL5, ABCF2, HIF1A, BRD1, GRHPR, ADAMTS8, PRKG2, TERT, LILRA5, SLC16A10, SLC17A2, BLNK, APOBEC3G, IL33R, MMP1, CMTM2, IL24, CEBPD, NPIPA1, SULF1, GPX4, KRT34, PLCL1, KCNK3, METRN, TMPRSS3, LDOC1, SLA, PDIA6, ACSL4, MMP19, SEPTIN11, C14orf132, TAF1, ESD, RBMXL2, RPS6KA2, TRIM26, CXCL1, CDH16, BNIP2, H1-10, SLC5A6, CDC23, NFKB1, MBNL2, ZNF37A, CBLIF, DHPS, SDHC, ST6GALNAC3, NALF1, ADGRE2, JUN, ITGB3, CDH12, CYTH3, TUB, PNPLA4, NEDD4, RAB9A, DDR1, COL6A1, SELL, MAPK10, CD44, CREM, MFN1, RTL8C, ZBTB17, EAPP, MT1F, TAGLN, EIF3J, ABCC4, SIGLEC1, GLIPR1, RAB7B, DENND3, LIF, AP1G1, RUBCN, DEFA5, USP13, MYBPC1, LHFPL6, SELE, TCIM, DSG1, SYT11, CDK5R1, MEF2C, NR2F2, CCL22, SRPX, ABR, IL13, LRRC8B, NAAA, GAD2, BMP10, ZNF44, MUC16, PRKAG1, MDH2, ITGAX, ADCY1, TLR2, GTF2B, HAS2, GCOM1, NFATC2IP, ZC3H4, BRD8, PIGH, RABGAP1L, MLH3, ITGA5, LZTS3, TNF, ENTPD2, ITGB6, CREB3L1, AHCY, KIFC1, NOTCH2, NDN, ZNRF1, ICA1, PLEKHS1, ALG13, MNAT1, ALPL, ICAM2, VEGFA, POU6F1, LAMB1, ANOS1, NOS1, ZKSCAN5, FTO, HTR3A, HOXA9, PLAUR, MPZL2, RAB2A, STC1, CDC50B, SLC39A14, LMO3, TNFRSF17, BRF1, MLH1, PSMB8, CSDC2, UROD, COLQ, MGAM, PTPN3, COL4A5, NDUFAF1, CYP4A11, PKN2, NUMA1, CCN1, WIPI2, MGP, CCL18, MEDAG, ATP11A, LEPR, BNC2, SPIDR, CCDC50, PSIP1, TUBGCP3, GCSH, LEPROT, TCL1B, EIF4EBP2, CDC25B, PSMD9, MPPE1, KLF5, CCDC71L, THY1, CEP68, GRIA1, BCL2A1, CHRNA3, XPO7, ARHGAP32, CCN4, COL4A2, CBX5, NNMT, IL7R, GLRX, OLFM1, BMP7, CA12, COL6A2, VAT1, GTF3C2, TMEM59, PLN, ACTN1, SULT4A1, TTC3, HMGN3, HIRIP3, FPR1, ANGPTL1, XDH, SLC60A1, GOLGA3, RAC1, CACNB1, TNNC1, SLC46A2, CMA1, PMS2, NDUFS4, COBLL1, ADAMTS9, CDH1, UQCRB, RPS4Y1, FADD, ZNF134, FAXDC2, ZBTB14, SHBG, SEMA6B, CRX, CSNK1A1, PAEP, PTGDR, SERPINE1, DDHD2, MYOCD, HLA-DQB1, MRPL33, CSF3R, MAP3K11, GPR19, SNUPN, HARS1, NR1H2, KPNA6, ZKSCAN1, SATB1, GGTA1, SMPD1, CALM1, MYH15, PTPRA, TNFSF13, FAM168A, SGCE, TCF20, SLC16A3, IQGAP2, RAB11B, PDE1A, CRADD, MUC4, TP53I11, TNFAIP6, USP9X, PPFIBP2, SYNPO2, CCN2, ZNF76, TENT5B, TSPAN8, ITGA6, SOD2, FBLN1, FOSB, LRP1, BMP1, HIPK2, OMD, CHRNA4, CLDN3, SLC26A3, NCSTN, LAMC1, TRAF5, PTPRZ1, KIF3B, TCEA1, TMEM213, BBOX1, PON3, TMEM243, OSM, TNPO2, ATR, EREG, FAM20B, ADD3, ISCU, PEX14, ERP29, DAAM1, LIPG, AQP9, OCEL1, GK, REPS2, BGN, COX7A2, PTAFR, ADIPOR2, ZBTB25, PTPN1, CCPG1, EIF3M, SORBS2, BCL11A, HMGN1, WDR45, HLF, BIN1, TREM1, CBX1, BIRC3, TBXT, ABCF3, OXT, CXCL3, FOS, APOE, PDE4B, PDE2A, S1PR2, PDLIM5, TYR, KCNAB1, ADAMTS2, ARHGEF6, CASP9, AMELX, MAMDC2, ABCA1, TEAD4, PTX3, CETP, PDZRN4, AMHR2, CFLAR, TPM1, ELK1, OGA, CCNA1, CCDC22, GFRA3, SULT1E1, PTGES, DYRK4, UBE2E3, KRR1, HAS1, THRA, FDPS, ESR1, TEKT2, RHAG, EVA1B, MMP10, PPP1R7, TERF1, TNFRSF10C, VCAM1, COL15A1, EHBP1, FADS1, SIK1, NOS3, PEBP1, SYNPO, VEZF1, HSD17B2, ECH1, DCP2, PROK2, EPHX1, SNX17, ACTB, PTPRG, CXCL8, TNFRSF1A, THBS1, RORC, NPTX2, GNPDA1, CEMIP2, BICD2, AOPEP, FDCSP, APOBEC3A, TNFSF4, EIF3H, GPC6, IRF3, EFEMP2, ATP5PO, GDA, CHD5, PPP3CB, CCL27, HTR1A, PSMB2, ICAM1, MRPS18B, ILK, NREP, NRG1, ENPP3, CASK, SEC24C, EIF5A2, TDRD3, ENTPD5, SRY, ECSCR, PCYOX1, TNPO3, CFTR, HSD17B4, MMP3, TOP1, WIPF2, PTGS2, DPYSL3, BRD3, CFDP1, TLX2, PAPPA, EGR1, TSG101, MAPK1, IGFBP4, CYYR1, FST, AGR2, BMAL1, BMP2, IL11, PIP5K1A, NR0B1, PPID, CLCN4, MTCP1, INSM1, CTCF, GNGT1, FCAR, GSTM5, PTPRB, TRIM2, CTNNA2, RBP3, ACAA1, SEL1L3, HPX, UBAC1, ENOSF1, CRHR1, ATP5MC2, CAMK4, ALDH9A1, CCL23, CYP3A5, TRIM23, SOCS3, DYRK2, NUCB1, KRT7, TIMP3, TIMP2, TRIB1, PDIA4, NFIB, TBCD, STX16, TRAF3IP3, PROP1, TRIM52, SLITRK3, PRKCB, USP33, PSAT1, SHISA2, FABP2, SLC26A7, CCL2, MRPL40, MPP7, SMAD3, TNFAIP3, EPM2AIP1, HYCC1, SFPQ, IFT25, EIF2S3, IL6, DHRS7, PCSK5, SERPINE2, MAPK3, PMP2, ID2, TCF25, OASL, ZNHIT3, MAOA, PATZ1, TDRD7, ANXA7, AKAP12, NR4A2, PRUNE1, IL1B, RHOJ, TNFRSF10D, TRPC1, SLC40A1, NEXN, NTRK2, IL15, SEPTIN8, RAD50, TRAPPC12, GRIK5, TEAD1, BLTP2, PCSK1, IFT38, NEK7, CCL5, BABAM2, CETN3, NEFL, SPOCD1, AIF1, VTCN1, FOXA2, ATXN3, JAKMIP2, STAT5B, CREB1, ABCC10, TAX1BP1, PFAS, CBR4, NDUFC1, KRT4, SLIT3, PTGS1, FMOD, SPAM1, FERMT2, SLPI, TGFB1, ADCY3, HADHA, AMY1A, TMC6, PURA, F11R, FYN, MAP3K4, CEMIP, RGCC, CLNS1A, IFI44L, PTPN7, CYP3A4, TCF7L2, NPAS3, GORASP1, UTP14C, SELP, HAS3, CBY1, NAT1, LILRB5, SERPINF2, HLA-C, LRP10, ADRA2A, UPF3A, NDUFS3, SPARC, TMEM260, RO60, TSPYL1, RARRES1, CCL7, CAMK2B, CTNND2, CCL20, BET1, SEC22B, GPM6B, FOXO1, VTN, CITED2, PPP1R3C, TOX3, HBE1, RIN1, TUBGCP2, CHL1, MSRB3, YWHAE, MED21, DEPDC5, EIF3K, FGR, ADAMTS1, POU2F2, LAMA2, CAPN2, LGMN, P2RY14, COL8A1, N4BP3, KCNE1, GALE, RASSF7, MCAM, MRPL12, SLC37A4, MITF, CALCA, GSTT1, UBXN1, AFDN, MCEMP1, FYB2, NDUFV1, TLR4, SLC28A1, IGFBP5, MTUS2, FPR2, AMH, SLC2A3, HLTF, ZDHHC3, LIPA, SLC6A7, PEX1, CXCL2

Column: pone.0230771.s003.xls-S3_All_Genes-Supplementary_Table_3
Caption: syndromic genes resulted in the final list of 1222 unique genes (1509 with duplicates; **S3 Table**)  Full list of genes.All genes with duplicates obtained from a literature analysis and additional gene searches.(XLS)  Click here for additional data file
Genes (1197): ESR2, BICD2, MAPK10, MAPK3, CYP19A1, ADCY1, KIF13A, MUC4, MBNL1, NIPBL, EOGT, HAGH, ATR, MICA, TGIF1, BLTP2, CCL7, HLA-DQB1, FKBP14, PPP1R3C, IQGAP2, SPNS3, TDRD3, CLCN4, CXCL1, FAXC, C1S, ADAMTS2, NEFL, IL10, BET1, ACTR8, HIRIP3, BNIP2, PLD1, PTGS1, C1orf94, PRDM5, UQCRB, ARHGEF10L, SPOCD1, PAPPA, SRPX, CCL5, MGP, CCL20, PCYOX1, ID2, GLIS3, CEMIP2, PKM, COX7A2, FOXO1, OCEL1, MFAP1, NREP, SOCS3, COL1A1, MEDAG, SDHC, PTGER2, MTHFR, EIF3H, CSF3, PRKAG1, ACTN1, CHRNA3, DHTKD1, VCAN, TEAD1, TRAPPC12, TLR2, PSMD10, TTC3, ATF6, TSPYL1, PIK3R1, MBNL2, NDUFS3, HTR3A, NBEAL2, PXDN, BMAL1, SNUPN, ACOT13, AEBP1, ZNF37A, TUB, CDH12, HGS, CYP17A1, B3GALT6, CBLIF, LIMK1, ATP11A, AMBP, ZDHHC3, MTR, PPP3CB, AKAP12, CR1, RHOJ, DIP2A, SLC39A13, ANXA2, DCN, C5AR1, PPARG, RAB7B, NPIPA1, MUC5B, NUDT11, SRP68, FLT1, IL12B, PTAFR, KIF26A, CDC23, SLC16A10, NR4A2, COL4A2, PDZRN4, NR2F2, ANGPTL1, HUS1, COL15A1, PPID, HMGN3, SEC24C, LRRC8B, PSMD9, MPPE1, NDUFS4, PLA1A, TNPO2, TRIM26, CDC25B, LEPR, IRS2, KCNAB1, VGLL3, LAMC1, TERF1, FGD3, IL2RB, TRPC1, C1R, BMP7, BCAT1, CXCL3, CDC42EP4, NFATC2IP, NAMPT, RUVBL2, MFN1, MBIP, PROP1, BRF1, NCKAP1, COL11A1, CTCF, OXT, IGFBP5, NOTCH1, MGLL, CCL2, KPNA2, KPNA6, FST, SEMA6B, CEMIP, PTPN7, MAP2K2, ETS1, RFX4, OGA, CTBP2, ABCC12, HSPA1L, DRD2, CLDN3, FAXDC2, PROK2, HOXA9, MPZL2, MDH2, ACTB, CEP68, MTHFD1L, MUC16, AMH, MUC6, TMEM243, RHOQ, SORBS2, FKBP10, SYT11, CCN2, GORASP1, BRD3, MYLK, IFNG, SMPD1, SLC12A2, POFUT3, TANK, SMAD3, MYBPC1, EFEMP2, COL6A2, TMEM59, OR2F1, LIPA, P2RY14, PDIA6, IFNGR1, PLA2G4A, CXCL5, IL1R1, CHST2, FBN1, IL11, PTPN3, CCDC22, IL6R, NLGN1, PTPRA, NCSTN, TIMP3, NFATC3, GPX4, DAAM1, DNAH17, NOS2, AGFG2, SLC6A7, CELF1, ARID3A, CDK5R1, GK, EIF5A2, KCNK3, ALK, TAF1, LRP10, DHRS7, ZNF652, ANGPTL2, CFDP1, ATXN3, NDUFC1, LNPEP, GPM6B, MITF, CRHR2, SLC25A1, CDC34, RPS6KB1, NOTCH2, CBY1, BMP2, WIPI2, GLRX, SERPINF2, METTL13, DOCK6, ERBB4, CCDC50, ITGB6, SLC28A1, RAB11B, SLC17A2, CBX1, SEC31B, STX16, RRAGA, STEAP1, APOE, SHROOM3, NR3C2, MT1M, CAMK2B, KIF3B, PAEP, BLNK, PIGC, ST6GALNAC3, TLR4, SHBG, FDCSP, STAB2, SPAM1, SIGLEC1, UBR3, PLN, CRADD, REEP1, ZNHIT3, TACC2, AMELX, SPECC1L, FADD, OXTR, IRF3, KRT4, FERMT2, IL33R, TNPO3, TENT5B, EIF2S3, LDOC1, TFPI, CLCA2, SLC26A3, AQP9, DSE, NPC1, ATP5MC2, LSM14A, TFDP1, SLC26A7, PRR5, TLX2, ALDH7A1, TIE1, CEBPD, MLH1, ZNF44, ZNF469, PATZ1, WASF3, MAPKAPK3, FADS1, IGSF1, HLA-C, NDUFV1, RGS9, PCSK1, PGLYRP3, TCF7L2, UROD, DCP2, RPS6KA3, USH2A, LAMA2, RNFT1, SEC22B, MTUS2, ENOSF1, NDRG2, RABGAP1L, NNMT, KIRREL3, SLC5A6, PROCR, SOAT1, ATP7B, BABAM2, OPLAH, MSRB3, LRP1, DEPDC5, GTPBP10, CD14, PRAM1, TNFRSF1A, SLC26A4, SLC23A2, ELN, OLFML1, REPS2, ZBTB16, CR2, MRPS18B, TOX3, PAX7, ENTPD2, CETP, COX11, APOBEC3A, YWHAE, FYN, ITGA6, DCP1A, CYTH3, NOS3, RBMXL2, PON3, SLPI, USP13, IER2, ASCC2, EIF3K, NR1H2, HIPK2, C5orf15, RAF1, TNFRSF10D, SRY, ADGRV1, OSM, CYYR1, CYP2C9, GRIA1, FTO, ABCF2, ADRB2, RASSF7, CALD1, EPHX1, EREG, CCPG1, UBE2E3, INSM1, THBD, LMNA, GAD2, PRRC2C, TCF20, AOAH, SF3B4, RETSAT, AZU1, PON1, LILRA6, RORC, NDP, IL1R2, SPTA1, PMP2, NACAD, SERPINE1, ATM, SELL, RAD50, AGR3, THY1, SORBS1, HYAL2, TNFAIP3, PLAUR, RAB9A, NOD2, FCRL5, ATPSCKMT, COL12A1, CYP4A11, CADPS2, PIGH, SLC23A1, HARS1, EIF3J, RPS4Y1, DYRK4, EAPP, MYH9, CEL, PDE2A, PDZRN3, EGR1, CLCNKA, NLRP12, RARRES1, TCEA1, SEL1L3, IL7R, ABCC2, EPM2AIP1, IGF1R, COL4A5, SHMT1, CBX5, PSMB8, TMEM213, HKDC1, LOXL1, ISG20, NCOA3, EXTL3, VPS35L, MED21, SGCE, ATP2A1, SLA, RPS6KA2, NUMA1, CYP2E1, ENPP1, CBR4, ZNRF1, UPF3A, LMO3, TSG101, NPAS3, TLR7, SLC39A14, MAP2K1, COL1A2, ESR1, RO60, FAM168A, GSTM5, SHROOM2, SULT4A1, F2RL2, PMS2, MPP7, DNAJC18, SLC37A4, CD44, MMP1, CXCL2, TNFAIP6, ADAMTSL5, PLXND1, DSG2, COL4A1, FGB, TSC2, CXADR, CDC16, HPS1, SLC12A1, PFKFB3, DSG1, PTPRO, FAF1, HSD17B4, ARMCX6, EPS8, CTNNA2, MAP3K11, GTF2B, MRPL12, ANOS1, ICAM1, TNFSF4, ALG13, XDH, FABP2, IL1B, TFPI2, LEPROT, LRP1B, SAG, OPRM1, PLOD1, PHKB, TNFRSF17, KLHL7, ESD, PLCL1, ABCA1, F13A1, CACNB1, VAT1, TRIM52, WIPF2, COL4A3, TEKT2, NDUFAF1, DHPS, FN1, GLS, XPO7, TBCD, AKR7A2, EIF4EBP2, TCF25, PRKCB, TMEM109, MYO1F, ARHGAP9, CCNG2, PSAT1, OMD, CEACAM3, SERPINB11, CITED2, ANXA5, GSTA1, TRIM13, PHACTR2, ATP5PO, EIF3M, ZNF76, CSF3R, PFAS, F7, THSD7A, NFKB1, MMP3, LIF, TRIM23, CASK, BRD1, MEF2C, ADCY3, VCAM1, KRAS, IFT25, F2, NOS1, RBP3, LILRA5, S1PR2, FCN1, ACTR2, CIRBP, IL15, CFTR, CHST14, MUC1, MMP25, OASL, TAS2R41, TAX1BP1, NTRK2, PSG1, LYST, ETNK1, SYNPO, IL18, ECH1, ADH5, PRKCE, PTPRG, MYOCD, SERPINH1, FCAR, TPM1, DUSP4, COL3A1, PIGW, HAS2, MUC5AC, SPI1, RNF133, GNPDA1, CSDC2, CADM1, CRX, PRUNE1, COL8A1, STAT5B, CDC6, CXCL8, BBOX1, ARHGAP32, TRIB1, PEX14, ZKSCAN1, CTAG2, ADGRE2, ZC3H4, FDPS, ZBTB25, METRN, TBXT, CCN1, ADD1, UTP14C, DPYSL3, CDC50B, DDHD2, MRPL40, ENPP3, IFIT1, PMPCB, SOD2, TP53, HIF1A, F13B, SLITRK3, BRICD5, PHF21B, HSD17B2, CHI3L1, BMP1, COL13A1, FLNA, TBP, PDLIM5, TIMP2, DEFA5, MED15, MAPK1, TMPRSS3, FOS, JUN, LTA, SNX17, GCSH, PEX1, SARS2, PTH1R, RGCC, PON2, MBL2, MAPK14, PDE1A, TCL1B, KRT34, PTGER3, PRORP, HLTF, SEPTIN8, AMHR2, ZMPSTE24, ABCF3, CLCNKB, PSMA4, IGF2, PPP4R1, BNC2, ANGPTL4, SUSD1, PTPN1, FSD2, SMG6, TIMP1, HYCC1, FPR1, CNTN5, RHAG, OLFM1, BIN1, CSNK1A1, HMBOX1, GSK3B, LZTS3, IL1A, TGFBR2, RAB2A, EVA1B, ADH1C, PTGDR, GALE, ADAMTS9, AGR2, TRAF2, N4BP3, PFKM, CWC22, SPARC, FOXO3, WDR45, IGFBP3, PTGES, MAP3K1, CRHBP, CHL1, GDA, KCNN3, BGN, EDN2, MAP4K1, SERPINB2, DDR1, LBR, GPR135, MMP9, PPP1R7, ICAM2, PKN2, KRT7, TGFBR1, SLC16A3, TBX5, HBE1, SIRPA, IL31RA, PLA2G6, TUBGCP3, EHBP1, PRKG2, TJP1, PLCB2, KCNE1, GPT2, CCL27, WDR19, ITGAX, KLHL17, CRHR1, CTNND2, ENTPD5, ALOX5AP, NRG1, GLIPR1, SIK1, FZD8, DENND3, CHRNA4, PTGS2, ANAPC4, VTCN1, ARHGEF9, SZT2, CYP3A5, SMG1, ADH7, TUBGCP2, CSAD, COL5A2, CHAT, NAT1, BMP10, HAS3, MMP2, CLNS1A, RTL8C, TCF4, USP9X, PTGIS, SLC2A4, SERPINA4, UBXN1, NDN, PSMB2, SYNPO2, SELE, CACNA2D2, ARHGAP31, IL16, UBAC1, FAM20B, NUCB1, NFIB, GOLGA4, CTSD, GADD45GIP1, GPC6, OSCAR, ATP6V0A2, AFDN, ABCC4, CAPN2, PNPLA4, MMP10, CREM, C14orf132, HTR1E, TSC1, ATG16L1, IL10RA, RDH12, KCNJ1, USP33, AOPEP, NAP1L1, THOC2, NPTX2, IL6, GRIK5, GPR19, VEGFA, NALF1, TAGLN, CYP3A4, MAP3K4, RHOBTB1, CCNA1, SFPQ, CHD2, BIRC3, CHUK, SH3PXD2B, NEDD4, TREM1, CLEC5A, TSPAN8, BRAF, RAC1, FADS2, CCL23, TNF, MLH3, IL2, ILK, FOXA2, LOX, EIF5A, GGTA1, CBX7, TOM1L1, IFT38, FMOD, IL12A, IL4, ORC4, RIN1, EDN1, COL6A1, CFH, PIK3CG, TP53I11, AIF1, MTCP1, RNF139, TRAF3IP3, NR0B1, F5, WASF1, B4GALT7, IGF1, SERPINI1, HPX, ECSCR, NCOR2, SERPINB8, FBLN1, RALBP1, CDH1, SLC25A37, FKBP1A, GLB1, DAPL1, SNX1, KATNAL1, CALM1, ZNF174, ANXA7, LAMB1, WWP2, CALCA, CD300LF, ADAM12, LGMN, ABR, DHCR7, CLDN1, ASGR1, LILRA2, TDRD7, ARRB1, MAGED2, PNPLA3, PCSK5, PLAAT2, PAK1, GAD1, CCL18, CIITA, HTR1A, ITGB1, AK2, NFE2, COLQ, NR3C1, LIPG, CYP11A1, HADHA, PECAM1, PRPSAP1, CETN3, CXCL10, ALPL, TGFB1, PROC, MRPL33, FOSL1, TNFAIP8, SLC43A2, SLC46A2, NEXN, BST2, TRPM3, TAF8, ADAMTS1, ALDH9A1, DLG1, IRX1, SLC9A7, CFLAR, AMY1A, ADIPOR2, IQGAP1, AP1G1, MMP19, BCL2L1, WASF2, SLIT3, AKT1, ZBTB17, HMGN1, HPGD, MAP4K5, BRD8, GRHPR, APP, BCL2A1, PPDPF, CMA1, PLAT, ERP29, VEZF1, COL16A1, HNRNPA2B1, MNAT1, XRCC5, ATP2C1, ADHFE1, FAS, ERCC2, ADAMTS8, GOLGA3, HP, SELP, AHCY, CCL22, ZBTB14, FLNB, IL13, SULF1, SULT1E1, TAOK3, ARHGEF6, CMTM2, ADRA2A, TNNC1, ABCB4, IFNA4, TMC6, TMEM260, PDGFRB, GCOM1, HAVCR1, VTI1B, TRAF5, TCIM, NFATC4, ZKSCAN2, KAT2B, JAKMIP2, RBPMS, ABCC10, LILRB5, IL24, VTN, ICA1, AKT3, IL13RA2, PIP5K1A, ELANE, DIO3, SOS1, MAMDC2, SEPTIN11, ITGB3, F11R, TRIM2, DZIP3, FYB2, ZKSCAN5, POU2F2, COBLL1, C4BPA, TMEM71, PBK, TYR, TNFSF13, SLC40A1, TNXB, THBS1, TNFRSF10C, FPR2, PTGES2, TERT, CCDC25, PSIP1, PRKCA, PEBP1, HLF, AR, TOP1, SMARCA2, FOSB, OGG1, PRDM8, MATR3, MCEMP1, KITLG, FGR, CALCOCO2, SHISA2, MAMLD1, ADD3, PPFIBP2, POU6F1, WWC1, MGAM, MYPN, PTGFR, PURA, CCN4, CAMK4, PDE4D, PLPP3, CA12, NWD1, CDH16, ACAA1, ZNF134, SLC60A1, NEK7, NAAA, NBEA, MT1F, COL2A1, IL1RN, MICU1, ACSL4, NF2, APOBEC3F, TEAD4, DNAJB6, SLC11A1, RUBCN, TBCA, GNPAT, PDE4B, DYRK2, MAOA, CREB1, KRR1, ELK1, SLC2A3, EDNRA, PTX3, GNGT1, BCL11A, NCOR1, ENPP2, STK4, THRA, C2orf69, MYH14, PPP2R2B, SERPINE2, BAZ1B, LBP, TFEC, CYP1A1, CETN2, PGR, CASP9, FBXO21, GSTT1, KLF5, GTF2H5, AMFR, PCDHB11, ISCU, GFRA3, CLC, APOBEC3G, TMEM94, DLG3, PTPRZ1, COL5A1, IGFBP4, MLST8, P3H1, MYH15, H1-10, FSHR, HAS1, CREB3L1, MCAM, PARD3, GAPDH, SPIDR, BSND, CRTAP, PTPRB, HYAL1, PLEKHS1, CYP4B1, KIFC1, ITGA5, SYN1, PDIA4, IFI44L, CASP4, LHFPL6, F2R, CCDC71L, STC1, CCR2, CHD5, ASCC3, PBRM1, SATB1, CYTH4, GABARAPL2, GTF3C2

Column: pone.0230771.s004.xls-S4_2nd_list-Supplementary_Table_4
Caption: of collagens–we composed a second list of genes (genes potentially linked to cervical insufficiency; **S4 Table**)  The second list of genes.Containing genes selected for association with cervical insufficiency, PPROM, or other connective tissue-related issues.(XLS)  Click here for additional data file
Genes (89): RPS6KA3, B4GALT7, SHMT1, LOXL1, LTA, ZNF469, BMP1, SLC43A2, ATP6V0A2, PLOD1, LILRA5, TGFBR2, ACOT13, NDRG2, TIMP2, CYTH4, MTR, MTHFR, C1S, SIRPA, TNF, CRTAP, TGFBR1, COL1A2, PRDM8, NFE2, CD300LF, PKM, CTSD, OSCAR, NDP, IL1RN, SLC39A13, LILRA2, COL4A3, EDN1, B3GALT6, MYO1F, SMAD3, ELANE, FKBP14, RETSAT, FGR, COL3A1, P3H1, DSE, CSF3R, MMP2, MMP25, COL12A1, DEFA5, CHST14, NLRP12, COL2A1, ZMPSTE24, TNXB, IL6R, STK4, CLEC5A, ELN, AEBP1, LILRA6, NUDT11, C1R, COL5A1, ARHGAP9, SERPINH1, PPARG, ASGR1, FKBP1A, TMEM71, ADAMTS2, CEACAM3, MMP1, FGD3, PRDM5, TREM1, TLR4, LOX, ATG16L1, ADRB2, PRAM1, COL1A1, GK, FKBP10, PPDPF, COL5A2, MAMLD1, IL1A
